Paper: PMC6146589
Gene lists read by software from the paper's tables and supplementary files (Rummagene). Names were converted to human gene symbols, whatever the organism studied; row order is not kept.

Column: mmc1.xlsx-Sheet1-Cluster_1
Caption: Supplementary material
Genes (351): ABCC5 ABHD2 ABHD4 ABR ACOT9 ACTA1 ACVR1 ADAM19 AGO2 AGO3 AKAP12 ALAS1 ALDH1L1 ANKRD12 ANKRD13B ANKRD27 ANXA3 APBA3 ARL5B ARL8A ASAP1 ASAP2 ASF1A ATF3 ATG16L1 BAG3 BAIAP2L1 BCAR1 BICD2 BIK C2CD2 CAMSAP2 CARD10 CBL CCDC59 CCNJ CDC37L1 CDC42EP2 CDC42SE1 CDV3 CEBPZ CEP20 CHMP1B CHMP4C CLCF1 CLDND1 CLIP2 CLN8 CMTM3 CNNM4 COL4A2 CORO2B CPEB2 CPEB4 CRLF3 CSK CTC1 CTH CTU2 CUEDC1 CXCL8 CYP2J2 CYP4F11 DAPK3 DCUN1D1 DDX3X DGKG DISP1 DLX2 DNAJB1 DNAJB4 DNTTIP2 DUS3L DUSP4 DUSP5 DYNLT2B EID3 EPHA2 EREG ESF1 EXOC3 F2RL1 F3 FAM110C FAM199X FAM89A FBLIM1 FBXL2 FBXL5 FBXO30 FCER1G FHL2 FLCN FNBP1L FOSB FRMD5 GAB2 GAN GAREM1 GCLC GCLM GLIPR1 GLS GMEB1 GMFB GNA13 GPATCH2L GPCPD1 GPRC5A GRAP GRB10 GRK5 GSDMB HAGHL HAPSTR1 HBEGF HEMK2 HIF1A HIVEP2 HMOX1 HUS1 ICOSLG IER5 IER5L IGFBP3 ISL2 ITGA2 ITPKC ITPRIP ITPRIPL1 ITPRIPL2 JAG1 KATNBL1 KBTBD8 KCTD21 KDSR KEAP1 KIF21A KIF3A KIF3C KLF4 KLF5 KLHL21 KPNA4 KRTAP2-3 KRTAP4-4 L3HYPDH LDAF1 LGALS3 LIF LMCD1 LRP8 LRRC8A LRWD1 LSG1 LSMEM1 LURAP1L MAFF MAFG MAFK MAK16 MBP MEGF9 MINDY3 MON1A MPZL2 MSANTD3 MSX1 MTCL1 MTMR9 MTRES1 MXD1 MYADM MYL9 NBN NDUFAF4 NES NOAZFP NOCT NOP16 NOP2 NOP9 NR3C1 NSUN3 NTMT1 NUDT19 NUP42 OSBPL10 OSGIN1 P2RY6 PALLD PAWR PDE12 PDLIM3 PDLIM5 PEDS1 PELO PFDN2 PFKP PHLDA2 PIK3CD PITHD1 PLAU PNPLA8 POLR1C POP1 PPP1R15A PPP1R15B PPP1R35 PPP3CC PRAG1 PROSER2 PRR5 PTPN12 PUS3 PXDC1 RAB9A RAP2A RDX RESF1 RFFL RGCC RGMB RGS10 RGS2 RGS20 RGS3 RHOF RHOG RICTOR RIOK1 RIPK2 RIT1 RP2 RPUSD3 RRAS2 RRN3 RRP12 RSL1D1 RUSC2 S100A2 SACS SCO2 SDCBP SDCBP2 SDE2 SEC14L1 SEL1L3 SERTAD1 SERTAD2 SH2D5 SH3RF1 SH3TC1 SH3YL1 SHB SLC16A6 SLC19A2 SLC20A1 SLC25A30 SLC26A11 SLC35F2 SLC35G2 SLC40A1 SLC5A3 SLC7A1 SLC7A11 SLC9A7 SLK SMOX SMURF2 SNAPC1 SNAPC4 SOCS2 SOCS7 SOS1 SPSB1 SQSTM1 SRGAP1 SRPK1 SRXN1 ST3GAL4 ST3GAL6 STBD1 STC2 STIM2 STK17A STXBP1 TAB3 TAF13 TAF1B TAGLN TAGLN3 TBC1D10A TBC1D20 TFPI2 TGFB1I1 THBS1 TICAM1 TMC7 TMEFF1 TMEM120B TMEM192 TMEM231 TNFRSF10A TNFRSF10B TNFRSF11A TNFRSF12A TNFRSF1A TNFSF9 TNPO1 TPM4 TRIB1 TRIB3 TRIM21 TRMT1 TRMT5 TRMT6 TSKU TTC4 TUBB2B TUBE1 UBALD1 UBASH3B UBE2D1 UBE2K UBXN2A UNKL USP12 USP35 USP38 UTP15 UTP25 VASP WDR44 WDR47 YRDC ZBTB21 ZBTB38 ZBTB46 ZDHHC18 ZNF165 ZNF296 ZNF354A ZNF473 ZNF557 ZNF746 ZNF823 ZNFX1 ZNHIT2 ZNRD2 ZYX

Column: mmc1.xlsx-Sheet1-Cluster_2
Caption: Supplementary material
Genes (617): AAGAB AATF ABCB1 ABCB6 ABCC2 ABCC3 ABCG2 ABHD17C ABLIM3 ABRACL ACER3 ADA ADAM9 ADAP1 ADAP2 ADCY7 ADRM1 AGR2 AHRR AIFM2 AKR1B10 AKR1C1 AKR1C2 AKR1C3 ALDH1A1 ALKAL2 AMN1 AMPD3 ANKEF1 ANKRD11 ANKRD13C ANO10 AQP3 AQP8 ARG2 ARHGAP5 ARHGEF28 ARRB2 ARSA ARSG ASAH1 ASB2 ASNS ASPH ATG2A ATG4A ATOH8 ATOSB ATP13A2 ATP6V1D AXL B3GNT3 B4GALNT1 BAG2 BATF BAZ1A BBS7 BCAR3 BCAT1 BCL9L BHMT2 BID BIN1 BLVRB BMF BSCL2 BYSL C19orf33 C2CD2L C5AR2 C6orf47 CA12 CAMTA2 CAPN10 CAPN2 CARD19 CARD9 CARS1 CAVIN2 CBR4 CBX6 CCDC86 CCDC9B CCND3 CCPG1 CCR6 CCR7 CD109 CD163L1 CD22 CD36 CD55 CD58 CD59 CD68 CD9 CDA CDC42BPA CDK5RAP2 CDR2L CEMIP2 CENPS CENPX CEP290 CEP55 CFLAR CHAC2 CHORDC1 CHUK CLDN4 CLIP1 CLIP4 CLMN CLTB CMSS1 COMMD5 CPED1 CPLX1 CPLX2 CPNE2 CPPED1 CPT1A CREM CRY1 CSDC2 CSTA CTSC CTTN CUTC CYB5R1 CYP1A1 CYP1B1 CYP2S1 DAGLB DBN1 DBNDD1 DCBLD2 DCLRE1C DDX27 DDX52 DEGS1 DENND4A DENND5A DESI1 DFFA DIAPH2 DMKN DNASE1L1 DNLZ DPH6 DRAP1 DSTN DTX3L DYNLT1 EBNA1BP2 EEF1E1 EHD1 EHD4 EIF2B2 EIF4EBP1 EIF5A2 ELF4 ELFN1 ELOVL1 EMC3 EMILIN1 EMP2 EMP3 EPB41L1 EPHX1 EPS15L1 EPS8 EPS8L3 ERCC4 ESAM ETFB EVA1B EVPL EXOC7 F2R FADS3 FAH FAIM FAM107B FAM110B FAM135A FAM177A1 FAM219A FAM241A FAM50A FASTKD1 FASTKD5 FBXO2 FBXO25 FBXO36 FDX2 FECH FEZ2 FHL3 FKBP1A FLAD1 FLNA FNDC4 FOXC1 FUT1 FXYD5 G6PD GABARAPL1 GAL3ST1 GALNT10 GALR2 GCKR GCNT3 GCOM1 GDA GDI1 GET3 GLA GMPPB GNAI1 GNPDA1 GPAT3 GPC1 GSDME GSR GTF2E2 GTF2IRD1 GTPBP10 GTPBP2 HACL1 HARS1 HAUS2 HCCS HCFC1R1 HEBP1 HECTD3 HGS HHIPL2 HKDC1 HMGA1 HPCAL1 HSDL1 HSPA12A HSPA1A HSPA6 HSPB8 HSPBAP1 HSPH1 HYCC2 IDE IDH3A IFI30 IFNLR1 IFRD1 IFRD2 IGFBP4 IGFBP6 IL10RB IL11 IL1R2 IL32 IL4R IL6R IMP4 IMPDH1 INHBE IRF3 IRS1 ITPR3 JDP2 JKAMP JOSD1 JRKL JUP KANK2 KATNAL1 KATNB1 KCNMB4 KCTD14 KDM1B KHNYN KIAA0232 KIFAP3 KLHDC4 KLHDC8B KLHL18 KLHL5 KPNA1 KRT37 KYNU L1CAM LAD1 LAIR2 LGALS1 LIM2 LPP LPXN LRP10 LRRC25 LRRC75A LRRC8E LRRN4 LSM10 LY96 LYVE1 MAP1B MAP4K2 MAP7D1 MAPK12 MAPT MATCAP2 MCOLN1 ME2 METRNL METTL5 MFSD12 MGAT4B MGST1 MICAL1 MICAL2 MICALL2 MISP MLLT11 MLPH MMP1 MMP3 MOCOS MPP3 MRAS MROH1 MRPS31 MTHFD1L MTM1 MUC20 MVP MYEOV MYOF NAA10 NAA25 NABP1 NAGS NARS1 NCLN NCS1 NDRG4 NDUFAF1 NEK1 NEURL2 NKAIN1 NKD2 NLN NOC2L NOS3 NQO1 NQO2 NRP1 NUPR1 NXPE3 OAS1 OGG1 ORAI1 ORMDL2 OSGIN2 OSTM1 OTUB2 P2RX5 P2RY2 PABPC1L PAM16 PAQR3 PAQR5 PARP14 PC PCSK5 PCYT1A PDCD11 PDCD2L PDGFA PDLIM7 PDP1 PEA15 PFN2 PGBD1 PGD PHETA1 PHLDB2 PIEZO2 PIP4K2A PIP4K2C PIR PITPNC1 PITPNM1 PITX1 PLA2G12A PLAAT3 PLAUR PLCD3 PLEKHM1 PLEKHM3 PLEKHO1 PMAIP1 PNMA1 PNP PNPT1 POLD4 POLK POLR3C PPCDC PPP1R18 PPP2CB PRKCH PRKCZ PRMT3 PRNP PROCR PRR15 PSMD11 PSMD12 PSMD13 PSMD14 PSMD2 PSME3 PTER PTGR1 PTRH1 PYGB PYROXD1 RAB10 RAB31 RAB3B RABGAP1L RAI14 RALB RAP1GAP RASGEF1A RASSF2 RB1CC1 RBBP8 RBM24 RBP1 RDH10 RELL2 RENBP RGL1 RGS14 RHBDD1 RHBDF2 RHOC RHOQ RIMS3 RNF14 RNF141 RNF157 RNH1 ROBO1 RPS6KA1 RRAS S100A11 S100A14 S100A16 S100A6 S100P SALL1 SASH1 SCNM1 SECTM1 SERAC1 SERINC2 SERPINB2 SERPINB8 SERPINE2 SESN2 SFN SFT2D2 SGK2 SGSH SH2B3 SH3BGRL3 SH3KBP1 SH3RF2 SIK3 SIRAL1 SIRT7 SKAP2 SLC10A3 SLC1A4 SLC20A2 SLC23A2 SLC25A16 SLC25A24 SLC25A37 SLC25A51 SLC27A4 SLC2A8 SLC35F6 SLC37A2 SLC38A1 SLC38A6 SLC38A7 SLC3A2 SLC41A2 SLC48A1 SLC4A7 SLC52A2 SLC5A11 SLC66A1 SLC67A1 SLC6A6 SLC7A5 SLCO4A1 SMIM29 SMURF1 SNX8 SOCS4 SP6 SPAG1 SPIRE1 SPOCD1 SPP1 SPRED1 SPRTN SPSB2 SQOR SRC SRGN SRSF12 SSH1 ST6GALNAC4 STAM STK32C STX2 STX3 SULT1A2 SURF2 SVIP TALDO1 TANGO2 TANGO6 TARS1 TAX1BP1 TBC1D8 TBX3 TCP11L1 TCP11L2 TES TEX19 TGFB1 TIGAR TIMP1 TIMP2 TMEM131L TMEM156 TMEM185B TMEM221 TMEM267 TMEM268 TMEM9B TMX3 TNNC1 TOMM34 TP53I3 TPRA1 TRAPPC6B TRIP4 TRNP1 TRPV2 TSPAN17 TTC14 TTL TTLL12 TTLL4 TUBB6 TUSC3 TUT7 TXN TXNRD1 TYW2 UAP1L1 UBE2G2 UBE2M UBL4A UBR4 UCHL3 UGDH ULK3 UPP1 USP25 USP45 UTP11 VARS1 VAT1 VLDLR VNN1 VRK2 VRK3 VSIG10L WARS1 WASHC4 WDR45 WDSUB1 WNT11 WWC3 YARS1 ZBTB20 ZBTB4 ZDHHC23 ZFAND2A ZFP69B ZIC2 ZNF114 ZNF267 ZNF280A ZNF280C ZNF33B ZNF593 ZNF600 ZNF827

Column: mmc1.xlsx-Sheet1-Cluster_3
Caption: Supplementary material
Genes (92): ACBD3 ADPRM ANKRD30BL AOC2 ARSK ASB13 BIRC3 CBX5 CCNT1 CEP104 CEP89 CHST7 CLK3 CLK4 CREB5 CSNK2A2 CTRB2 CYP19A1 CYP51A1 DICER1 DKK4 DTNA EGR4 ENTPD5 ETS2 FAM228B FLRT3 FST GADD45B GOLIM4 GON4L GRPEL1 GSTP1 HIRA HRC ITPR1 KNL1 KRCC1 LDLR LILRB1 LIPG LMNTD2 MED18 MIDEAS MKRN1 MTF1 MYLIP N4BP2L1 NBEAL1 NCF2 NDRG1 NFKBIE NHLRC2 NINJ2 NUP58 OSER1 PFKFB3 PLAC8 PLAGL1 POLR1G PPP3R1 PPP4R2 QPCTL RAB30 RBBP6 RND1 RNF24 RP9 SAT1 SCAND3 SDHAF4 SECISBP2L SERPINE1 SKI SRFBP1 TAF4B TAOK1 TERF2 TM4SF1 TMCC1 TMEM158 TMEM170A TMEM80 TYMP UHMK1 USP10 WIPI1 WWP1 ZFR ZNF124 ZNF669 ZNF670

Column: mmc1.xlsx-Sheet1-Cluster_4
Caption: Supplementary material
Genes (105): ABTB3 ADORA2B AMD1 AMMECR1L AMOTL2 ANKRD1 ANKRD46 ARHGAP17 ARHGAP29 ARIH1 ARRDC2 ARRDC4 B4GALT5 BACH1 BNIP2 CCDC6 CCN1 CDK9 CHIC2 CHSY1 CRKL CSGALNACT1 CSGALNACT2 DLX1 ENTPD7 EPC1 EPC2 FBXO45 FRMD6 FZD6 GABRE GATA2 GNL2 GPC6 GPR137B HK1 INPP5E IRF2BPL KBTBD2 KBTBD6 KLHL42 LIG3 LONRF1 LPIN1 LPIN2 LRFN4 LRRC70 LYSMD2 MAB21L3 MAP3K14 MAP3K8 MBL2 MCL1 MICA MORC3 MPP7 MSMO1 MTMR10 NAMPT NPC1 NR1D2 NRIP1 NUP153 OSMR PDP2 PER2 PIK3R1 PLD6 PLEKHA1 PPARG PPTC7 PTBP3 PTPRH RALGDS RAP2B RBM15 RCBTB2 RELB RPAP3 SC5D SEMA4B SGTB SLC2A1 SLC30A1 SOD2 SOWAHC SPRYD7 TENT4A TMEM64 TNFRSF21 TSLIG3A TTC39B TXNDC16 UGCG USP36 UTP14A ZBTB10 ZCCHC24 ZDHHC20 ZFAND5 ZNF263 ZNF777 ZNF800 ZSWIM6 ZXDB

Column: mmc1.xlsx-Sheet1-Cluster_5
Caption: Supplementary material
Genes (18): E2F3 EIF5 FAM13B HMGB1 HYLS1 MAT2A MNT NUFIP2 PHLPP2 SGMS1 TNFRSF10D ZBTB41 ZC3H12C ZNF140 ZNF20 ZNF398 ZNF566 ZNF816

Column: mmc1.xlsx-Sheet1-Cluster_6
Caption: Supplementary material
Genes (178): A1CF ABCG5 ABCG8 AGPAT1 ALG14 ALMS1 AP3M1 AP5M1 APOBEC3B ARHGEF39 ARID4A ARL4D ART4 ATM BARD1 BLM BMP4 BRCA1 BRIP1 CCDC14 CCDC77 CDC25C CDC42EP4 CDC7 CDKN2C CELSR2 CENPU CEP112 CEP192 CHKA CHST9 CIT CLASP1 CLDN2 CRIP3 DAB2 DCAF6 DCDC2 DDIT4 DDX11 DDX46 DENND2B DENND5B DET1 DTL DTX4 E2F2 EME1 ERI2 ESPL1 EVA1A EVL EZH2 FAABTP FAM20C FAM43B FANCC FANCL FNDC10 FOXA2 FOXM1 GCHFR GINS1 GLYCTK GPAM GPATCH2 GRAMD2B H1-0 H1-10 H2AX HAUS5 HERPUD1 HEXIM2 HNRNPH3 HOXA3 IFIT1 IFIT3 IFT80 IGF2BP3 IMPA2 INTS3 IQSEC1 IRF2 JSRP1 KHK KIF11 KIF20B KIF2C KNTC1 LRP1 LRRC20 MACROH2A2 MAMDC4 MAMSTR MCM10 MCM5 MEIS2 MGME1 MID1IP1 MMACHC MND1 MOGAT3 MSH2 MTBP MYEF2 N4BP2L2 NCAPD2 NCAPD3 NEDD4L NEURL1B NFIA NOL4L NR2F6 NT5DC2 NUDT13 NUSAP1 OGA OIP5 ORC3 PARPBP PASK PEX11A PKDCC PLEKHG6 POLD3 POLQ PRIMPOL RAB5B RAD51AP1 RAD54B RFC4 RFC5 RHBG RHNO1 RNF208 RNF43 SAMD1 SELENON SFXN3 SHPRH SLC25A20 SLC44A4 SLC44A5 SMARCC2 SMTNL2 SMYD4 SORBS2 SPAG5 SRY STARD10 SUOX TARS2 TASOR TCF19 TIPE1 TNNI3 TRAF3IP2 TRAIP TRIM26 TRMT1L TRPV1 TSPYL4 TTC23 UBE4B ZC3H4 ZCCHC14 ZDHHC14 ZFPM1 ZFYVE26 ZKSCAN3 ZNF248 ZNF385C ZNF512B ZNF572 ZNF573 ZNF615 ZNF780A ZNRF3

Column: mmc1.xlsx-Sheet1-Cluster_7
Caption: Supplementary material
Genes (192): ABCA1 ABHD15 ACBD4 AJUBA AKNA AMMECR1 AMY2B ANKMY2 ANKRD26 AP3M2 ARMCX5 ARV1 ATAD5 ATF7IP ATP23 ATR BATF2 BEND3 BTBD7 C12orf60 C15orf40 C1GALT1C1L CARNMT1 CCDC138 CCDC142 CCDC18 CCNE2 CDC23 CEP162 CEP295 CEP68 CERK CNOT11 COLEC11 CSTF2T CTPS2 CYREN DCP1B DEMA1 DEPDC4 DNA2 DZIP3 EFCAB7 ETAA1 FAM111B FAM217B FBXO43 FBXO9 GAB1 GEN1 GINS3 GPER1 GPNMB GSE1 HELLS HEXIM1 HOXA4 HOXA5 IFT81 IFT88 IGDCC4 IMMP1L INTS9 KATNIP KCTD18 KLHL25 KRIT1 LCORL LDAH LENG8 LYSMD4 MAGEH1 METTL18 METTL25B MITD1 MTERF1 MTERF2 MTMR4 NANOS1 NAPEPLD NCOA5 NFE2 NFYB NR2F2 NRBP2 OSGEPL1 PA2G4 PBX3 PCF11 PHLDA3 PHOSPHO2 PIN4 PKD2 PKP2 PLEKHA5 PNISR POLE2 POLH PPP1R10 PPP1R3D PPP1R3E PRMT6 PRMT9 PRPS2 PXMP2 PXYLP1 RAB23 RBM12B RFLNB RHEX RNPC3 RPL27A RWDD2A SAPCD1 SAXO6 SFR1 SGK3 SHANK2 SLC22A3 SLC9A8 SMARCA2 SP1 SPMIP4 SRSF1 STARD13 STK38 STXBP4 SUPT16H TAF15 TARDBP TBC1D9 TFDP1 THTPA TIGD1 TMEM117 TMEM138 TMEM139 TMEM144 TMEM200B TMT1B TNRC6B TRAK2 TRIM65 TRIM66 TSEN2 TTC7B USP37 VANGL1 WDCP WDHD1 WDR5B YAE1 ZBED5 ZBED8 ZBED8L ZC3HAV1 ZFC3H1 ZKSCAN1 ZKSCAN4 ZMYM1 ZNF100 ZNF112 ZNF180 ZNF223 ZNF227 ZNF253 ZNF260 ZNF266 ZNF273 ZNF318 ZNF329 ZNF345 ZNF367 ZNF420 ZNF430 ZNF514 ZNF552 ZNF559 ZNF563 ZNF567 ZNF594 ZNF629 ZNF652 ZNF680 ZNF691 ZNF700 ZNF708 ZNF789 ZNF850 ZRANB3 ZSCAN16 ZSCAN30

Column: mmc1.xlsx-Sheet1-Cluster_8
Caption: Supplementary material
Genes (19): ACTR3C CD3D CENPW DGKA GPRC5B LAPTM5 LY6D MOSPD1 OTOGL PDE4C PET100 PSG11 RIPPLY3 RNF39 SAA4 TGM5 TNNI2 TREM2 WHR1

Column: mmc1.xlsx-Sheet1-Cluster_9
Caption: Supplementary material
Genes (14): BBC3 BTG2 CDKN1A CTSE CYSRT1 INKA2 LPIN3 MDM2 MT1G MT1X NECTIN4 PLK2 PYY USP2

Column: mmc1.xlsx-Sheet1-Cluster_10
Caption: Supplementary material
Genes (919): A1BG AASS ABCA7 ABCB4 ABCC6 ABHD14A ABHD6 ACAA1 ACAD11 ACADSB ACAT2 ACSF2 ACSL6 ACSS2 ADAMTS6 ADD3 ADGRD1 ADH4 ADH5 ADH6 ADRA2C ADSS1 AFMID AFP AGAP1 AGFG2 AGT AGTR1 AGXT AIF1L AIFM3 AK4 AKIRIN1 AKR1D1 ALAD ALCAM ALDH18A1 ALDH6A1 ALDH8A1 ALDOC ALG10B ALOX5AP ALPK2 AMDHD1 AMPD2 AMT ANG ANGPTL1 ANGPTL4 ANKRD37 ANKRD54 ANLN ANTXR1 ANXA4 ANXA9 AOC3 APOA1 APOA5 APOBEC3C APOF APOM AQP11 ARG1 ARHGAP44 ARHGAP45 ARHGEF10L ARHGEF26 ARHGEF3 ARID3A ARLN ARSL AS3MT ASB1 ASB9 ASF1B ASGR1 ASPSCR1 ASRGL1 ASTN2 ATAD2 ATP7B ATP9A AUH AURKA AURKB B4GAT1 BCKDHA BCKDHB BCL6 BCOR BDH1 BGLAP BHLHE40 BIRC5 BKGD BMAL1 BNIP3 BNIP3L BORA BPIFB2 BRICD5 BTBD2 BTN3A2 BUB1 C1orf115 C2 C2CD5 C2orf72 C4BPA C4BPB C5 C8A C8B CA14 CA5A CA9 CABLES2 CADM1 CADPS2 CALM3 CAMK1 CARHSP1 CASD1 CASP1 CCDC163 CCDC34 CCDC69 CCL16 CCN2 CCNA2 CCNB1 CCNB2 CCNF CCNG2 CCSAP CD24 CD302 CD83 CDC20 CDC45 CDCA2 CDCA5 CDCA7L CDCA8 CDH2 CDIP1 CDK1 CDK19 CDKN3 CDO1 CDRT4 CDT1 CEACAM1 CEBPA CEBPD CENPA CENPE CENPF CENPM CES2 CES3 CFB CFI CGNL1 CHD1L CHDH CHPF CHST12 CHST13 CHST14 CHST15 CIDEB CITED2 CKAP2L CKB CLCN6 CLDN1 CLDN19 CLGN CLK1 CLU CNNM3 CNOT8 CNP COBLL1 COL18A1 COL2A1 COL5A2 COQ10A COTL1 CP CPD CPN1 CPVL CRABP2 CREB3L2 CRLF1 CSRP2 CTDSP1 CTDSPL CTHRC1 CTNNBIP1 CTSV CX3CL1 CXADR CYB5B CYP3A7 CYP4F2 CYP8B1 DAB2IP DAP DAPK1 DCAF11 DDC DENND11 DENND1A DEPDC1 DEPP1 DGAT1 DGAT2 DHCR24 DHCR7 DIAPH3 DIO1 DLGAP5 DLX6 DNASE1L3 DPEP1 DPP4 DPYSL2 DRAM1 DUSP10 DUT E2F8 EBP ECH1 ECT2 EEIG2 EFCAB11 EFCAB12 EFNA1 EFNA3 EFNA4 EID2B EIF2AK1 EIF2AK4 ELP1 ENC1 ENO3 ENPP2 ENPP3 EPB41L2 EPHA1 EPHB4 EPHX2 EPM2AIP1 EPO EPOP ERAP2 ERBB2 ERBB3 ERG28 ESPN ETV4 ETV5 F10 F5 F7 FAAH2 FABP1 FADS1 FADS2 FAM111A FAM117A FAM117B FAM13A FAM162A FAM222A FAM3B FAM43A FANCG FAXDC2 FBXO31 FBXO5 FCGBP FCHSD2 FDFT1 FDPS FEN1 FGA FGB FGFR1 FGFR3 FGG FGGY FITM1 FMO5 FMR1 FNDC3B FNIP2 FNTB FOXA1 FOXA3 FOXN3 FOXO1 FRAS1 FRAT1 FRAT2 FREM1 FRY FSCN1 FTCD FUT6 FXYD1 FYB2 FZD4 G2E3 G6PC1 GALK1 GALM GAMT GATM GDPD5 GINS2 GIPC2 GJB1 GLDC GLIS2 GLS2 GLT8D1 GLUD1 GM2A GMDS GNMT GPHA2 GPR19 GPSM2 GPX3 GRB7 GREB1 GRHL1 GSN GSTM4 GTSE1 GXYLT1 GYG2 GYS1 H2AZ2 H4C5 HACE1 HADH HAUS4 HBP1 HDAC11 HEG1 HELZ HEPACAM HHEX HILPDA HK2 HLF HMGB2 HMGCR HMGCS1 HMGN3 HMMR HNMT HOMER1 HOXD1 HP HPN HPR HPX HS3ST5 HSD11B2 HSDL2 HYAL1 ICAM4 IDI1 IFIH1 IGDCC3 IGLON5 IGSF1 IL17RB IL1RAP IL1RN IL22RA1 IL7 ING1 ING2 ING4 INHA INHBB INPP5D INSIG2 IRX3 ISM2 ITGB2 ITIH1 ITIH3 ITPR2 JADE1 JARID2 KANK1 KANK4 KAZALD1 KBTBD7 KCNJ10 KDELR2 KDM2B KDM3A KDM4B KIF14 KIF15 KIF18A KIF20A KIF22 KIF23 KIF4A KIFC1 KISS1R KLB KLF3 KLHDC2 KLHL14 LCAT LCN15 LCP1 LDHD LEAP2 LEO1 LFNG LGALS2 LGALS8 LGR5 LIG1 LIMA1 LIMK2 LIPC LMNB1 LMTK1 LNP1 LNPK LOX LOXL4 LRG1 LRIG1 LRRC17 LRRC3 LRRC37B LSS LZTS2 MAGED1 MAGED2 MAL2 MAOA MAP2K6 MAP3K1 MARCKS MARVELD3 MATN3 MBNL3 MBTD1 MCEE MCF2L MCM2 MCM3 MED30 MERTK METTL25 MFAP2 MGAT4A MGAT5 MGST2 MIS18A MIXL1 MKI67 MLLT3 MMAB MMP11 MNX1 MOGAT2 MPC1 MPC2 MPI MPV17L MSH6 MST1 MTTP MVB12B MVD MVK MYH10 MYLK MYO5C NAALAD2 NAALADL1 NARF NASP NAT8 NAV2 NBR1 NCAPG NCOA3 NDC80 NEK2 NEK6 NEK7 NET1 NFATC3 NFIL3 NFKB1 NGEF NGFR NHERF1 NID1 NIPSNAP1 NMRK1 NNT NPNT NR0B2 NR1H4 NR2F1 NRM NSDHL NT5E NUDT4 NUF2 OBSL1 ODAM OLFML3 ONECUT1 ORAI3 P3H1 P4HA1 PAH PALMD PAN2 PANK1 PAPSS1 PAQR7 PAQR9 PARP12 PBXIP1 PCBP2 PCK1 PCLAF PCOLCE PCOLCE2 PCSK9 PCYOX1 PCYT1B PDCD4 PDE9A PDGFC PDGFRB PDGFRL PDIA3 PDIA4 PDK1 PDK3 PDLIM1 PECR PEG10 PEG3 PELI1 PFKFB4 PGC PGK1 PGM1 PGRMC2 PHACTR2 PHF21A PHKA2 PHLPP1 PHYH PHYHIPL PIAS2 PIF1 PIGU PIGZ PIK3C2B PIP5K1B PIPOX PLA2G12B PLA2G2A PLAG1 PLCB1 PLCD1 PLD1 PLEKHA2 PLEKHB1 PLEKHG3 PLK1 PLK4 PLLP PLOD1 PLOD2 PLP1 PLPP3 PLPPR1 PLSCR1 PLSCR4 PLXNB1 PLXNB2 PMM1 PNPLA3 PNRC1 POFUT4 POLA1 POU2AF1 POU2AF3 PPARGC1A PPFIBP2 PPIA PPM1H PPP1R16A PPP1R3C PPP6R2 PRELID2 PRELID3A PRIM1 PRIMA1 PRKAB2 PRODH2 PROM1 PROS1 PROX1 PROZ PRPSAP1 PRR11 PRUNE1 PSMB9 PSRC1 PSTPIP1 PTEN PTK7 PTP4A3 PTPRK PUM1 PUS10 PYGL QPRT RAB11FIP4 RAB17 RAB20 RAB40B RAB42 RAB4A RACGAP1 RALGAPA1 RALGPS2 RAPGEF5 RAVER2 RBBP4 RBM4B RBMS1 RBMX RBMXL1 RBP5 RECK REEP6 RELN RFC1 RFX7 RGN RHBDL2 RHOBTB1 RMI1 RMI2 RNASE4 RNASET2 RNF144A RNF19A RORA RPA1 RPS27L RPS6KA3 RRBP1 S100A4 SACK1D SAMTOR SAP30 SAPCD2 SCAPER SCARA3 SCD SCGN SCMH1 SCML2 SCN1A SCN1B SCN9A SDC2 SEC11C SEMA4G SERPINA10 SERPINA4 SERPINA5 SERPINA6 SERPINA7 SERPINB1 SERPINC1 SERPIND1 SERPINF2 SERPING1 SERPINI1 SFXN2 SGCE SGK1 SGO2 SH2D4A SH3BGRL SH3BGRL2 SH3D19 SH3PXD2A SIK2 SIT1 SIVA1 SKA1 SLC11A2 SLC13A3 SLC13A5 SLC16A10 SLC17A2 SLC17A9 SLC1A2 SLC22A9 SLC23A1 SLC25A1 SLC25A33 SLC26A2 SLC26A3 SLC27A1 SLC27A2 SLC29A4 SLC2A10 SLC2A2 SLC2A3 SLC2A4RG SLC2A9 SLC30A10 SLC37A4 SLC38A11 SLC38A3 SLC38A4 SLC39A5 SLC39A7 SLC44A3 SLC46A1 SLC51A SLC51B SLC5A9 SLC6A14 SLC6A4 SLC6A8 SLC7A2 SLC7A9 SLCO2B1 SLCO4C1 SLF2 SMAD9 SMARCA1 SMC2 SMCO4 SMIM1 SMIM3 SMLR1 SMOC1 SMYD2 SNX30 SNX5 SOAT2 SOBP SOCS1 SORBS3 SORL1 SORT1 SOWAHA SOX12 SOX5 SOX6 SOX9 SP5 SPAG4 SPARC SPATA18 SPC25 SPDL1 SPIN4 SPIRE2 SPMIP5 SPOCK2 SPON2 SPOPL SPRY1 SPTLC3 SQLE SRARP SREBF2 SSUH2 ST3GAL1 STAR STOM STX10 SUGCT SULT1C4 SULT2A1 SUMF1 SUSD6 SYNC SYNE1 SYNE3 TACC1 TACC3 TADA1 TAFA4 TAFA5 TBC1D4 TBC1D8B TCEA3 TCEAL8 TCF7L2 TENT5A TESK2 TET1 TFEB TFF3 TFR2 TGFBR3 THEM6 TIA1 TICRR TIFA TIGD2 TJP2 TK1 TKFC TLCD4 TLN2 TM7SF2 TM7SF3 TMED6 TMEM107 TMEM121 TMEM178A TMEM181 TMEM184A TMEM237 TMEM263 TMEM39A TMEM45A TMEM52 TMEM86B TMEM97 TMEM98 TMT1A TNFAIP3 TNFRSF19 TNFSF10 TNFSF4 TNRC18 TNS1 TOB1 TOGARAM1 TOMM20 TOP2A TP53INP2 TPPP2 TPX2 TRAM2 TRAPPC6A TRIM22 TRIM24 TRIM50 TSHZ1 TSPAN1 TSPAN8 TTC3 TTK TTR TTYH1 TUBB1 UAP1 UGT2A3 UNC5CL UNG UPK3A USP27X USP30 UTRN VASN VAV3 VEGFA VMA22 VPS37D VSNL1 VTN WASF3 WDR54 WSB1 YPEL2 YPEL3 ZFX ZHX2 ZNF189 ZNF256 ZNF292 ZNF331 ZNF362 ZNF385B ZNF395 ZNF614 ZNF654 ZNF684 ZNF764 ZNF776 ZNF84 ZWINT

Column: mmc1.xlsx-Sheet1-Cluster_11
Caption: Supplementary material
Genes (46): ACSL3 ARHGAP11A AVPI1 AXIN2 BAMBI BNIP1 CAPS2 CCL20 CREB3L3 CXCL2 DUSP1 DUSP6 EDN1 EGR1 ERRFI1 FOS FOSL2 FOXN2 GAS2L3 HES1 IER3 ITGA10 KDM7A LATS1 LCOR MAP4K3 MYC NDE1 NFE2L2 NFKBIA NR4A1 NUAK2 PIM1 PIM3 PIMREG PLA2G3 POLR3D RHOB RRP8 RSRC2 SLC25A25 SPRY2 SPRY4 UBE2C ZBTB26 ZFP36

Column: mmc1.xlsx-Sheet1-Cluster_12
Caption: Supplementary material
Genes (85): ADM AHR ARHGAP19 ARL6 ARMC8 ARRDC3 ATAD1 BAZ2B BHMT BRAF BTN3A3 CBX4 CCDC68 CDC40 CDR2 CEBPB CEP152 CHD2 CSAD CSHL1 CSRNP1 DKK1 DNAJB9 DOK6 ELF3 FOXO3 FRK GADD45A GATA6 GDF15 GLCE GSTA1 HEY1 ID3 IER2 IL12A ISX JUN JUNB KLF10 KLF6 LONRF3 LRIG3 LRRC71 MARS2 MEIS1 NACC2 NAF1 NCOA7 NEDD9 NFXL1 NMD3 NOS2 NR1D1 OR4D1 PHLDA1 PLEKHF2 PLK3 RASD1 REL SENP7 SIK1 SNAI1 SOCS6 SOX4 TAF1A TGIF1 THAP1 TIPARP TMPRSS2 TOX3 TRMT11 TUFT1 USP6NL USP9Y WEE1 ZBTB24 ZC3H12A ZFP36L1 ZFP37 ZNF184 ZNF628 ZNF711 ZNF717 ZNF805

Column: mmc1.xlsx-Sheet1-Cluster_13
Caption: Supplementary material
Genes (5): BROX CACNG8 MAPK8 SSX1 ZNF442

Column: mmc1.xlsx-Sheet1-Cluster_14
Caption: Supplementary material
Genes (110): ACTA2 ADAM10 ANKRA2 ANKRD65 AOX1 APBB2 ASAP3 ATP6V1B2 BRD3OS CASP6 CDC6 CDK2 CDK8 CEL CENPC CNOT10 COP1 CORO2A CREBL2 CROT CTDSPL2 CTPS1 CUL2 CUL4B CYB5D2 CYGB DARS2 DCAF17 DLG1 E2F7 ELOVL2 EPN3 EXO1 F13B FANCD2 FAS FDXR FLVCR2 FUT8 GART GPD1 GTF2I GUF1 HSPA4L IPO11 ISYNA1 KIAA1586 LMAN1 LMBR1 LRP4 MAN1A1 MAST3 MAST4 MED20 MINDY2 MR1 MRPL30 MTUS1 NADK2 NAP1L5 NEMP1 NLRX1 NTN4 NUBPL NVL NXT2 OGT PARN PARP9 PDE6C PEX1 PHTF1 PIDD1 POLA2 PPM1D PRIM2 PRORP PSEN1 PSPH PTBP2 PTCHD4 REV3L RIGI RNFT1 ROCK2 RPGRIP1L RRM1 SASS6 SCLT1 SENP2 SESN1 SKP2 SLC25A40 SLC25A45 SLC38A9 SLC7A6 SRSF8 STEAP2 SULF2 SYTL1 TAF9B THRB TLCD1 TM9SF2 TP53INP1 TRPC1 UBR5 WBP1L ZBED3 ZMAT3
